Paper: PMC5440531
Source: Rummagene, which extracts columns of genes from supplementary tables. Genes are given as human symbols even where the study used another organism, and not in the table's order.

Column: fimmu-08-00599.nxml--Name
Caption: an important active ISCs marker of ISCs located at the base of crypt, and Bmi**1**  Cell markers and functions of intestinal stem cells (ISCs)Sox9Ascl2MSI1LGR5OLFM4HopxmTertBMI1DCLK1
Genes (5): OLFM4 DCLK1 LGR5 BMI1 MSI1
